Paper: PMC6602094
Source: Rummagene, which extracts columns of genes from supplementary tables. Genes are given as human symbols even where the study used another organism, and not in the table's order.

Column: v1.xml-Table_1-Surfaceantigen
Genes (7): SLAMF7 NCAM1 CD38 SDC1 CD70 CD19 TNFRSF17
